Source: Rummagene, which extracts columns of genes from supplementary tables. Genes are given as human symbols even where the study used another organism, and not in the table's order.

Genes (6): CYP3A4, CYP3A43, CYP3A5, MSR1, RNASEL, SRD5A2
Column: v1.xml-Table_I-Variable; v1.xml-Table_II-Unnamed_0

Paper: PMC2700293
